Paper: PMC9241446 (part 29 of 50)
Source: Rummagene, which extracts columns of genes from supplementary tables. Genes are given as human symbols even where the study used another organism, and not in the table's order.

Column: DataSheet_1.xlsx-Supplementary_file_1-Unnamed_85
Caption: R-packages limma (28) and clusterProfiler (29) respectively. The gene set libraries for GSEA ( **Supplementary File 1**)  Gene set library for GSEA  Click here for additional data file
Genes (557): GTF2H2, KLHL3, IQGAP1, PSMB4, CSNK2A2, METTL3, SCN1B, KIF26A, NTRK3, MMP14, PPP2R2B, WASL, ATXN3, POLR2E, ABCD2, IL10, CCNE1, ST8SIA6, RIMKLB, ORC5, RPL32, PRKACA, MEN1, ADH1A, PLCH1, CITED1, FLOT2, DUSP1, ARPC1A, RPS15, RNF20, GRIK4, ATP5ME, MAGEC2, REG4, NDUFA13, CALHM1, NRP1, CCL7, MRPL46, ZNF385A, NDUFS8, GOLGA4, TIPE3, PPAN, TOP1MT, P2RY4, TLR9, LEFTY2, PRPF19, SYVN1, ARAP2, APOC2, RAPGEF2, REL, SYNPO, PIK3CD, RPS6KA4, EIF2B2, VSIG4, MRPL50, EPS8L2, ADAM17, LINGO4, NUP42, MMP9, NOP53, CSPG4, BICC1, GABRA1, CTSV, NUDT16, ING4, ADGRL3, ADRB2, NOS3, CMPK2, TRIP10, SLC32A1, ATG4D, MRPL4, VAMP3, TAF9, FOS, PTCH1, CDC42, RPS6KA1, DNM1L, NFKB1, COPS7A, SKP1, AIRE, PIM2, PIK3R3, PLA2G2E, IKBKG, CANX, CD274, LRRC4B, RAB6B, GLRA3, ZNF598, CEP41, LYPLA2, ETNK2, SNX2, GABRA3, GATA1, TBC1D22B, TLR2, CHKA, MRAS, CACNG3, NLRP11, TRIM28, MMP16, SMG7, SPTBN4, PSMB1, TNKS, PSMA6, CD48, PPP1R12A, IGF2BP2, HRAS, RHOB, RBM24, LIPT1, PFKL, PDE2A, RANBP1, CCL5, NDUFA2, PIK3CA, SPCS3, PPARG, ITPR1, RNF212B, BMPR1B, FLT3, MBD5, RNF213, FYN, CHID1, C3, FAM20B, TNFRSF18, APOE, PTH1R, PSMD11, FCER1G, CHUK, TBC1D3, IGLL1, QKI, TRADD, UGCG, RIPK1, TMIGD1, MTOR, ATP6V1G2, GDI1, SHC2, ATR, PRKCZ, NBPF3, NEDD1, RASSF4, CCR4, RANBP3L, CAV1, AGTR1, COBL, BCL10, GAL, GAS6, PDZD8, LTC4S, SUMO1, ITCH, COL15A1, MKI67, NCOR1, TLR4, RPL35A, TCF7L2, CRLF3, NDUFB9, RPL13A, NRG4, NFKBIA, PPP1CB, CSF1, DUSP16, CCR7, RHBDL2, CDC6, IL33, RTN4R, VTN, NDUFS1, GCFC2, USP7, ZNF490, COL4A5, PTPN23, TRPM7, VWC2, CNOT12, SIRT5, DVL1, RIPK2, ATP2A1, OR4F21, EEF2K, SCPEP1, LILRB2, FLT3LG, NDUFS7, ODAM, RHOA, GATA6, CDK5RAP3, GPIHBP1, STAT3, NEK2, ATP6V1C2, CSNK2A3, NR2E3, PHOX2B, PTPN20, RHOV, ICOSLG, SNX11, PIGV, SRGN, SCP2, BTG2, CHD9, POLR1H, CASP1, MAP2K7, SAMSN1, THOC5, RPL39, ITK, FBXO5, GRIA4, SLC24A1, GPER1, APEX1, TESC, H3C15, PIK3R2, ECM2, TRIM21, HBZ, TGM5, KCNQ1, SNX5, RNF146, NCK2, SSR3, FN1, PSMB3, PPP3CA, MIEF1, TBC1D10C, LAMTOR2, ERCC8, LMOD2, KIT, CD44, UCHL1, NRN1, XIAP, UTP14A, OR10H2, CTSD, COX5A, SCD5, MAGOHB, PCSK5, AZU1, ACTR1A, PRKACB, IL36B, IL10RA, PPP2CB, PTPRM, PSMD14, MEF2D, ADAM12, ELOVL5, RBL1, NDUFA12, SUPT16H, SLC7A9, SYK, FITM2, IL1B, SLC22A16, SOD2, FCF1, TAS1R1, ERCC1, LRRC7, NUP62, PRND, BCL2, EXOC7, DHCR24, CARD9, ADGRL1, PXT1, HYCC1, CTAGE8, CDKN1C, GUCY2F, SCTR, NFE2L2, THBS1, DHRS9, LDHB, ICE1, GNG13, SAMD4A, GPRC5B, IRAK2, ZNF224, GZMH, GLE1, SORL1, SEC31B, EPHB2, SLC24A2, ACVRL1, STAT5A, ARRB2, C8A, UQCRH, PDGFRA, EGFR, B3GNT4, STK11, G6PC2, CACNG2, AAK1, RIPK3, WDR24, PSMD13, KCNIP4, CR2, STAT1, ZBTB7B, CHRDL1, TERF2IP, DAB2IP, ATP5IF1, TRIP13, WNT7A, SLF1, LPIN1, RBM20, JAK3, TICAM1, MED13, OR8J1, NOP2, SESN3, DIS3L2, SRP54, LTBP1, ITGB7, RPTN, PPP2R5C, STC1, DDB1, CX3CL1, CD47, UBB, LGALS9, CCL8, ID4, H2AB1, NDUFS3, C5AR1, GFRA1, RPS3A, ZBED3, RNF139, STING1, BRINP1, CDC40, NPPC, MSN, IFNG, PIM1, SLC18A3, DHX8, STK36, ZC3H12A, HTR2A, DFFB, FGF1, MAPK3, BCLAF1, TMOD2, NTNG1, KCNK16, CD19, HACE1, RAP1GDS1, GNRHR, WNT11, PLCB3, JUN, PPM1F, BHLHE40, PPP2R5A, PDGFRB, IL2, TSC1, EIF4E, GALNT4, SNX1, ACOT12, GSPT1, TET1, MAPK1, ELP1, APELA, PPARA, ATOX1, PTPRJ, ABL1, MAP4K2, BOK, BMP8B, CTSH, FUT2, FH, PELO, ELP5, DMD, UBE2J2, GRM4, ATG7, MYH4, LILRB1, RSF1, DXO, SOX7, CDK3, CALCA, TNFSF12, CD36, IGF1R, FADD, JAK2, CDK2, DRD4, WNT8B, RAC1, TWF2, SIX3, EPHB1, IL13, PROX1, KAT2B, STRADA, PCTP, PPARD, F2RL1, AFG2A, SEC63, PPP3CC, GDF11, PTBP1, SRGAP2, BID, DACT1, RPL7, NFATC2, H3C10, PRDX3, PABPC4L, INPP5K, SCFD1, CD40, SACM1L, TCTN3, RYR3, FNIP1, RXFP4, SIRT1, ARF6, TIMM8B, RHOBTB2, PTPRN, FBXL7, RPL9, HSBP1, CMTM4, DPF3, ADAM10, ITGB2, DLX2, ADH5, DPP6, PSMG1, CACYBP, PRL, DRD3, VCAN, ATP5PO, NRCAM, MRPL49, MCOLN3, RIT1, CAMSAP2, FGF9, CEP192, MEF2A, NOS1, AREG, PRIM1, MEIS1, ERCC6, KRAS, PCBP2, NRG1, NPAP1, CLTC, JUNB, NEK11, GSTO1, VAC14, ANXA8, RRAS, IP6K2, CACUL1, RFC3, DEFB118, IGL, PLCG2, LCK, DACT3, VEGFB, OR8D1, ATP2B3, TNFRSF12A, PRELID3B, DLC1, AP2M1, MRPL20, IFNGR1

Column: DataSheet_1.xlsx-Supplementary_file_1-Unnamed_86
Caption: R-packages limma (28) and clusterProfiler (29) respectively. The gene set libraries for GSEA ( **Supplementary File 1**)  Gene set library for GSEA  Click here for additional data file
Genes (534): MRPL46, ABCA13, TNIK, RACK1, COX7B, SHOX2, ZNF30, PER2, SOCS1, SYT17, FABP5, ACVR1B, MED12, TNNI3K, FLOT1, CFH, COL11A2, NPM2, MGLL, SGK3, CCL2, EMD, LILRB2, CLN3, PRKACA, MAP4K3, ZNF251, MYOT, GALNT9, KRAS, RPS16, CYP11B1, H3-5, TCTN2, TFRC, TBC1D10B, SNX1, SNX10, CUL2, USP9X, C2CD4A, GSK3B, ATP2B2, RAPGEF3, PLCB2, RPS6KA3, ADRB2, DOCK1, XPA, BBS9, GSPT1, HSPA4, TIMM10, GNG13, BMPR2, FADD, SLC67A1, POLR2K, CEP78, SULT1A3, PTPRJ, RPS23, NUP37, ARG1, ENG, CGN, BRAF, KIDINS220, IQGAP1, RIPK2, PPP1R16B, PLA2G2F, RPS3A, CTSD, AFF2, RPS18, RPL23A, PPP1CA, NEK2, NEDD9, DBNDD1, DAB2IP, BID, EIF2B1, ALX1, ADIPOR1, DECR2, TBX2, PTPN23, LIPT1, RPS27A, CSRNP3, PTPRO, BCAS2, PTPRK, COL4A4, PSMB4, NR1H4, IL1B, FCHO2, CCL14, RALGPS1, TUBD1, PAK1IP1, RAB6C, COP1, IMPACT, BTG1, ILK, KCNK17, VASH1, HSP90AA1, TAOK2, GTF2H1, PPP3R1, RNF146, CCL15, ROBO3, NUDT21, ALOX5AP, TAS1R3, PLA2G2D, OR4C45, STAT2, NCOR1, ATP2B1, TGM1, ABL2, RAPGEF1, HDAC5, NDUFS6, WNT8A, PLCB1, UBE2V2, MECP2, SLC25A19, CDK5RAP3, ELK4, PDE3B, CD28, ZBTB7C, RND1, CDK2, GATA3, FGA, CD79A, ITGAX, PLA2G10, ENC1, EPHB4, CTSA, NDUFA1, TACC3, PROX1, TIMM23, GTF2H3, UCHL1, TGFBR1, RORB, HSPA8, TRPM5, TNFSF11, PIK3CA, CDK7, ELP6, ADGRB1, TCEA2, RPL37, SGCE, PIP5K1C, MEN1, NF1, GCH1, POLR2F, PRKACB, VAMP4, PPP3CC, VEGFA, GYS2, KLHL8, GPR119, SERPINH1, IL17A, PNPLA8, RANBP3, OR10G3, ANGPTL4, P2RY1, PSMD11, ATG4C, ACTA2, AZU1, CILP, HBEGF, FGF2, MYC, ANXA5, BMP8A, CD34, NDUFA12, NLRP10, PPP3CA, HRG, DHX9, NEUROD4, TAX1BP1, RNF26, NDUFS2, RRAS, ARF4, GNG12, GTF2F1, MBD5, F2, LLGL1, UBE2G2, DLD, HNRNPH3, PLEKHM1, TADA2A, AP4S1, ALKBH5, RGS7, CHAF1A, FNIP2, PTGES3, LAMA1, CSNK1A1, RAD51C, UBB, HLA-DQB2, BDKRB1, PCSK6, NDUFA13, DYNC1H1, GATA5, CRB2, IP6K1, EPHB6, PDGFRB, MCC, MEF2D, GRHPR, NUP133, CAT, CAMK2D, TMEM161A, SVIP, GALNT3, OLR1, KIR2DL1, DAPK1, CATSPERD, MFF, CASP1, PARP1, INS, SPRED1, CCL21, RANBP2, SLURP1, HYAL2, CXCL8, CANX, PTPRQ, TH, PDE3A, GNGT2, CETN2, TCP1, SMURF1, ERAP2, RAP1A, HSD11B1, CYP11A1, CENPA, CLDN19, HTR2B, IL3, CCL4, GRK2, LRRC7, BRINP3, DNM2, PLCB4, ADAM10, CTSH, STAT3, CDK5, BAZ2A, UTP14C, CCL5, H2AB2, CDKN3, TMEM165, ELOVL6, PELI2, KRT17, SERPINB13, RASSF2, CD40LG, ATP6V0A4, CR2, PODN, CTSC, ATCAY, LAMTOR1, PSMB2, ITGB7, CCR7, PRKRIP1, COX5A, FAM110C, IKBKE, ZBED3, EDN3, PPP1R12B, TGFA, GFI1, KAT2A, OASL, P3H4, VCX, FCER1G, NLRP14, CP, TLR9, OR2B8, RPL35, ABCD1, CCL19, IL1A, CALR, TPR, PSMF1, PDPK1, ATR, BTG4, HLA-DPB1, RYK, SPTBN5, WDR43, LPCAT4, ARHGAP35, VAPA, AP1G1, DEFB116, TNFRSF11A, ANO6, PFKL, TRIM56, ROPN1B, PLPPR4, AP3D1, RIT1, XIAP, SNX3, ITPR1, DTL, UGT2A3, ATM, TBC1D3L, IL10RB, SLA2, THY1, DMTN, CDKN1A, BGN, NPM1, KLK8, MAP2K7, SFI1, NUP43, MEF2C, IFNGR2, CLDN14, CD47, PLCG1, CCR3, RAD51D, NCK1, SLC8A1, CLCF1, RHOA, SERPINC1, THOC7, STK39, CLTC, TLR2, FSTL1, LMOD1, PTPN22, WNT9A, SLA, ORC2, LEFTY1, MAPK8, PSMB5, NFATC2, ALK, CYP26C1, PPP2CA, BDNF, CACNG4, SP140, THOC5, CA1, RIMKLA, RCC1, REL, NUP42, THOC1, GRIK2, COL4A2, RMP64, PLD2, MC2R, MTCH2, DEDD2, NKX3-1, GGH, DHX15, SOCS3, SOX2, IQGAP2, MECOM, BHLHE40, APLP1, SH3RF1, MLC1, UST, PCK2, PACSIN3, GNG11, IKBKG, FBXW8, ID1, SERPINB3, MUC5AC, CCL16, ATP6V0E1, EPS15, DDB2, PIK3CB, PIGU, MRAP, SIRT1, MMD, CAMK2G, AIFM2, LPAR1, MCM3, ITGA10, GLUL, RHOG, WNT7A, CAV3, RPA2, ATP2A3, PSMA2, RHOU, CDC7, PAPPA2, KCNQ4, DZIP1L, SLITRK1, BAK1, FCER2, AXIN2, PPP3CB, VAV3, A2M, CCDC85B, IGLL5, STK16, CNKSR2, MTOR, PPP2R2A, HIF3A, GABRA2, IGF2BP1, SYK, RING1, PDCD1LG2, AURKAIP1, RASD1, FYN, B3GNT3, TRPM4, TRAPPC3L, PLP2, ANAPC15, COX15, MRPL47, SIRT2, CAND1, MRPL4, PHB1, MRPL21, WWP1, FOS, CNTRL, IER5, DHRS2, PRPF18, JAK2, SPHK2, PIK3R2, CR1, RPS10, C8B, RNF216, TNFRSF14, KCNB1, RRP9, ATP6V0A2, YWHAG, MAP1LC3A, CAV1, LYN, GNL1, OPRD1, MYLK, MRPL1, DMD, MBD4, EIF2B2, HIF1A, TAF3, JUN, RHBDL1, ASPRV1, STRADB, LRRK2

Column: DataSheet_1.xlsx-Supplementary_file_1-Unnamed_87
Caption: R-packages limma (28) and clusterProfiler (29) respectively. The gene set libraries for GSEA ( **Supplementary File 1**)  Gene set library for GSEA  Click here for additional data file
Genes (525): KIN, SLC22A17, PMAIP1, MMP2, PTGER2, NEDD9, CRBN, IL33, H3-3A, CDK5RAP3, SUDS3, PTGER4, LEFTY2, CDKN1B, TWIST1, FBXO5, MAP3K3, QRSL1, RPL9, MRPL3, TIMP2, A2M, ZNF804A, PCYOX1L, TIMELESS, PIK3R6, MEN1, UBB, CD46, RRP9, VEGFA, EVI5, ARF5, RPA3, KLK7, CUL1, PHKG2, PSMB1, GABRB3, EIF2B1, RAB11A, PILRB, YWHAG, PIK3R1, NPR1, FLOT1, CTSF, MAPK7, PSMD10, CTCF, MDN1, CD14, MIMS2, PRKACB, ALDH1A3, GALNT2, PPP2CB, ITGB3, TNFAIP3, IL36RN, SLC22A31, IQGAP2, HLA-DPB1, CYC1, CLN6, PTCH1, LRRC4, LAMTOR3, CCL7, ARPC1B, PYDC2, RPL34, MEF2C, PTK2B, CYLD, WNT6, CD27, HSPA4, PCK1, TCAP, IP6K3, TBX1, ZDHHC14, NFYB, EPHB3, UBAP2, ITCH, TNNI3, RPA1, ZNF622, ATM, TBC1D7, GSTM5, JUN, GNGT1, VEGFC, SGK1, F2, PTGS2, CEP76, PLCB4, GCH1, PPP3CA, MOS, CTSW, EIF2AK2, PPP3CC, SLC24A5, H2BW2, SRP68, BRCA2, CDKN1A, OSCP1, CCNE2, IKBKE, MZB1, TIMM22, SOS2, WNT9B, CAMK1D, SCRN1, SIRT1, CEP290, GPX4, BCS1L, NDUFS5, BRAF, RTP4, C1QBP, PELI1, MRPS30, UGT1A1, THRAP3, PARVA, PTAFR, CSRP3, CTSH, GABRB1, ARFGEF1, CD36, TBC1D4, ACE, ELP3, ABL2, AIF1, DHX8, GAB2, RANBP2, ADAM15, KAT2B, TMEM59, OGN, IGL, CTSG, PDGFRA, TRADD, PLCG2, NCOA3, BRINP2, NLRP13, MPHOSPH10, CLDN19, CLN8, TRPM4, RPS17, LMTK3, CD3E, CTSK, FCGR3B, SLC8A2, CACYBP, NEK2, MOCOS, GRIK1, EPS8L3, SVIL, NDUFS7, ZAP70, IL10RB, NGF, NTRK1, VRK2, RASGRP1, PSMB6, APOH, ARHGEF1, ELOVL3, RCC1, TCL1A, LIMD1, TACR3, CNMD, PAX2, GTF2H5, JAK1, RHOC, NELFE, SOD1, CCL13, C2CD4B, DYNC1H1, GNG10, DAB2IP, TENM1, ATG4B, CHRNG, PF4V1, GRTP1, ATL1, CCL20, LCK, ATG101, PIK3R2, ATP5PO, NUP50, ATP13A2, ITGB1BP1, PRRX1, ARHGEF2, TBC1D10C, MALSU1, TAOK2, UBC, PIK3CB, MED12, FLT1, GLRX2, RAPGEF1, RPS6KA2, APOD, STRAP, IRAK1, MAPK3, H2AC25, CAMK2D, CCL3, PCSK4, HDAC6, HCLS1, UBA52, SHH, GAS6, PSMA3, UGT2A2, PPP3R2, PLCZ1, OR10G2, GRM1, MCOLN1, SERPINB2, TCEA1, NFKBIA, RPL38, KCNN3, F3, F7, HBEGF, RORC, NDUFB8, POM121L2, PPP3CB, XPO1, RALBP1, CARD9, RASSF6, TGFBR2, TFAP4, STAT1, TGFB1I1, LTBR, VDAC1, UBXN6, MAP3K20, PLIN2, SDCCAG8, ANAPC16, FKRP, CCL18, MAGOHB, IL18R1, IGF2BP2, MAPRE1, PRKACA, UBR5, NR2E3, EXOC2, ADRA1D, NEDD4L, TWF1, KLK8, ADAM10, STAT3, MYBBP1A, IGLL1, OR4D2, PTPRK, ROPN1B, FUT5, PDZD11, HTR2B, KLK12, COL4A6, COL13A1, PDCD1LG2, RASA2, NDUFA13, DHRS2, GSTP1, MAPK1, TRPA1, PIK3R5, FOXO4, CFLAR, BABAM1, TMEM100, KCNK18, RIPK3, RPS25, TGM3, NEUROD1, PSMD12, PIP5K1A, AKAP13, FOS, EIF4EBP3, SIX4, COL3A1, APOE, DHRS3, PPP2R5B, GNG12, RAB7B, WNT7B, PLCB2, RIPK1, SRGAP2, ERP44, HAPLN1, ANKS4B, CAT, DBNDD2, BBS7, SUMF1, KAT5, SLITRK3, NCK2, TNIP3, RAD51B, TLK2, MRPL47, NDC80, THY1, FYTTD1, UQCRB, CASP8, CNOT8, PIGP, DISC1, PRPF19, MBNL1, GNGT2, EDN1, HIF1A, LAMA3, GIP, RND2, CHD5, TNFRSF4, SNX6, DMC1, RAPGEF2, RPS27A, KRT16, HNRNPUL1, ODAM, MAST2, SLC29A1, UGDH, RPL36, CHKB, CD74, POM121C, PPARG, NMB, MAP1LC3C, INPP5K, OR12D3, NUSAP1, CLTCL1, LRSAM1, KLHL12, ANO9, ELOF1, SLA2, HSPA8, KCNJ2, ARNT, GTF2H4, CXCR4, CNOT12, BTG2, PRPF31, RPS6KB2, PDGFB, EIF2AK4, CHUK, LRRK2, VCPKMT, PODXL, SGK2, MRPL44, CHI3L1, MTRF1, BAAT, IL6R, SKP1, DDIT3, ERCC6, RANBP1, IGHMBP2, PLCB3, NFATC1, PPP1CB, FADS2, TAS1R2, DLGAP5, ZNF22, MEGF10, MAP3K7CL, NUP43, PECAM1, ATP6V1G3, C8B, MED14, NEDD4, CYP21A2, HMGXB4, MRPL4, VCAM1, CRELD1, RYR2, SLC10A6, CACNG5, HSPA13, TESC, PPARA, ATP6V1C1, PIK3CA, DNM3, SNX3, PPP1CC, ARG2, SOX5, COPA, NSDHL, RHOD, PPP3R1, NR1I2, RAP1B, HNF4A, SARM1, FN1, IL10RA, ARTN, XPO5, RHOA, ISOC1, DTX3L, MRE11, PIK3CD, ORC1, SLC25A23, SULT1A1, FYN, ZBTB7C, CYP7A1, WNT8B, TCTN1, JUP, CDKN2C, TAOK3, ABCE1, MPP7, PCBP3, CALY, ECM2, MCCC1, IL1B, PLD1, ZNF493, CAMK4, LRRC4C, DDX3X, CITED2, NCOR2, CCR5, HNRNPA2B1, MTM1, DELE1, NOS3, MEF2A, H3C11, LCE3E, RPL8, CAMK2N1, MBD4, CSNK2A1, CCR9, PWP2, PLA2G10, B3GNT2, CDK1, NUP133, PLCB1, BBS2, ADAM17, C3, HSP90AA1, CYCS, BMP2, UBE2G1, MRPL13, ATP2A2, PHGDH, TLR9

Column: DataSheet_1.xlsx-Supplementary_file_1-Unnamed_88
Caption: R-packages limma (28) and clusterProfiler (29) respectively. The gene set libraries for GSEA ( **Supplementary File 1**)  Gene set library for GSEA  Click here for additional data file
Genes (519): EIF2AK2, CD109, MSTN, CA4, IL18BP, RAB22A, PCM1, MRPL21, MAPK3, NKX3-2, CEP192, UGT1A5, NPR1, SMO, XPO4, PHF12, LCE3B, STAT5A, OR10G4, RPL39, TMCO1, CBR1, USP5, FUT4, BTG4, CR1, NR1H3, SKP2, IKBKG, TLR6, KIF26A, PTK2B, CD34, NLRP12, TAOK3, CTR9, CACNG3, LMO4, PPP3CB, B4GAT1, PSMA1, ARPC1B, CD28, JARID2, PPP1R11, HSP90AB1, PLCB1, PLCB3, CCL14, GPER1, RPL37A, ATP2B3, KCNQ1, HSD11B2, C2CD3, SFPQ, HAP1, TNFRSF11B, AKTIP, NCK1, ATG4A, EMD, KCNQ4, ALDH5A1, IQGAP1, OAZ1, IL5RA, RAPGEF2, RYK, AKT1S1, PLA2G2A, CXCR4, ISY1, RAD51D, MPP1, FN1, KDM6A, LLGL2, NUB1, PSMB2, ELOVL4, PHF8, STEAP4, NUP54, COX10, EDA, WNT9B, NUP50, ACADVL, AGFG1, SART3, IL10RA, PPP3CC, ATP2B1, KIDINS220, TBK1, HIPK2, AKR1C3, TPM4, YWHAQ, ACD, POLR2L, PSMB1, TGFBR1, RHOU, PAPOLG, RPP38, SPCS3, CDK5RAP3, MAPK8, TDO2, TK2, LPCAT3, FOS, TNS2, NDUFA10, PLCG1, LMOD3, CCR5, PCSK9, RYR3, CDK4, RASSF8, AXIN2, PIM2, KCNN4, IL19, COL3A1, ZC3H12A, ACOX1, RORA, OTOA, PRKACA, BID, BAZ2B, CAV2, CNOT9, DUSP9, MEF2B, OTUD7A, RHBDF2, SKP1, H3-3B, CCL13, RAPGEF3, RRAS, MYH1, GSK3B, LEFTY1, KAT2A, CCL11, ATXN1, WNT7A, PDGFD, ELOA, VPS4B, COA8, HMGXB4, BAZ2A, SH3PXD2B, RPS4X, MNX1, FMN2, ALOX15, PLPPR4, TH, DECR1, YBX1, HNRNPA2B1, NLRP14, RAPGEF5, VEGFA, PIK3CA, RAC2, CCNE1, RASGRF1, TPST2, SIRT1, SNX18, TCL1A, AP1M1, PLA2G2D, GFM2, UBC, PELO, SLC17A3, ADGRL2, EPHB2, TRPM4, DUSP18, NDUFS6, DIS3L, TMEM88, GABRB2, KL, OR4D1, SNX14, RAPGEF6, KIF14, RPS6KB1, LAMTOR5, RBPJ, SLCO2B1, GATA4, CCL17, BAG6, GOSR1, P2RY1, DNM1, CDC42, DET1, PCBD1, ZNF239, HILPDA, CCL3, NUP35, SYF2, RPS24, EDN2, DEFB115, PTPRG, GOLPH3, SP1, AXIN1, WRN, MCCC1, CASP9, CACTIN, MRPL14, ORC4, SERPINB9, GMIP, WNT11, CR2, PTPRK, RB1CC1, SNX6, SLC8B1, CTSD, DYNLL1, HEPH, CAMK2G, PRKACB, RBM8A, SOX2, RYR1, CXCL12, NDUFB7, VAV3, ADNP2, XIRP1, MAP3K21, RPS6KA3, DCTN3, IGF2BP1, FMOD, MCRS1, TNFRSF19, QSOX1, BRCA1, HCCS, ATP2B4, RPS15, NUP188, XCL1, HRC, KRAS, FARP1, CDKN1B, CDC6, SPHK2, PAX2, BST1, ADGRB1, LITAF, HIF1AN, FOXO1, EPS15, NXT1, PSMA4, CASP7, SDHAF3, NEDD4, TMED10, CTTN, SLC6A4, NGF, RPL8, PPP2R5E, MRPL44, RHOBTB3, IFNB1, NFIL3, GSTM4, RANBP17, RPS19, GABRR3, TRIB3, OPRL1, ATP2A1, HCLS1, DTL, SF3A2, RPS27A, STK10, INPP5K, DCN, FBP1, PLD2, PLIN2, MAP3K4, GABBR1, KLK13, GRK2, APELA, C8G, F2, NDUFS1, RNF141, RAB8A, LIMS1, DCTN6, GAS6, HMGB2, ADIPOQ, PTPN22, FKBP1A, PSMD11, NEK2, IL6, PIK3C3, ZNF346, DYNC1H1, ZNF35, MMP7, LAMTOR2, EIF2AK1, NOS2, SEC16B, PTGER2, CASP3, DDX10, RAB6A, PLG, SHH, PPARG, GALNT1, SGK3, HYAL3, OR10H1, STAT2, ATP5F1D, MAST1, MAPRE1, GRIA1, BDKRB2, TSPAN1, BECN1, ARHGEF4, NELFCD, PLA2G12A, DLC1, RNF146, EDC3, PTPN11, IGLL1, FABP6, EIF4A3, SRP68, NUDT21, CLDN11, RAD1, ARID2, THOC6, POLR2F, TOM1L1, EEA1, CD14, DDB1, TOMM7, UGT2B4, TNFRSF11A, JAK2, ATG7, TIMP2, PACSIN1, NOP58, NPR2, C8A, OR4B1, GABRA1, STAT3, ATP6V0E2, DACT3, IKBKB, BABAM1, RANBP2, C2CD4C, HDGF, HBEGF, LMNB2, KIN, USP21, UBE2V1, ASNS, ARRB1, SLC8A3, BMP2, PCBP2, SLC10A1, RHOH, CCR2, NPM1, PRELP, RPA1, ALOX12, SEC63, TNIP1, KCNJ12, UBXN6, KLK6, ARIH1, CC2D2A, ZEB1, CSNK1A1, DSPP, RPS6KB2, CX3CL1, EMP1, TP53INP1, C1S, USP16, ATRX, DSG2, GPR33, CKS1B, LCK, MRAS, FSHR, ZNF250, IFI30, INS, HRAS, TBX5, DENND1B, MUC5B, RGS8, ATP6V1F, TIE1, MMD, BTN3A2, PIK3CB, TRIM32, TKT, SLC8A1, UFM1, CAV1, BMP8B, ITGA10, CTNNB1, IGF2BP3, MTOR, PPT2, HAO1, MAP1LC3B, MRPL2, PLET1, MTMR12, RNF152, PSMF1, RNF125, PSMD13, IGL, PLAGL2, PTGS2, IRAK2, NUP62, TAF7, PAX6, C5, RAP1A, CACNG6, GCH1, PDE4D, PRSS36, CALR, MCCC2, THOC7, RPS16, WDR46, WNT2, TCP1, PDPK1, SLC38A3, IFNGR1, COMP, TAX1BP3, IRF9, RARA, UIMC1, G6PC3, PIM1, DAB2IP, ADIPOR1, DLX5, RRP1B, RCC2, IL18R1, DDX3X, MEF2C, DUSP14, CGA, TOP2A, SLITRK2, USP6, DHX9, MED14, ANO7, GPRC5B

Column: DataSheet_1.xlsx-Supplementary_file_1-Unnamed_89
Caption: R-packages limma (28) and clusterProfiler (29) respectively. The gene set libraries for GSEA ( **Supplementary File 1**)  Gene set library for GSEA  Click here for additional data file
Genes (508): CTCF, TNFRSF17, SIRT2, SOCS6, TNN, LCE3C, PRPF19, RPS10, RPS6KA1, SYK, SEC23A, IVL, PKN1, BUB3, F7, BTF3, MRPL11, CPT1A, SIX1, VEGFD, PTPN11, DOC2B, GPRC5B, FAM110C, TRPS1, SHH, CCL16, CMPK1, GABRB3, NDUFS5, ALDH5A1, SLC8A1, NR1I3, C9, UGT1A5, ID3, TAC4, SF3A1, PTAFR, DCTN2, GSTO1, SF3A3, TFPI2, COPB2, RTL5, NOS1, PIGO, POM121C, PSMB2, ANGPT4, CD3G, GSTM5, ARIH2, PPARG, URI1, TYRO3, CDKN2D, SH3GL2, LIMS1, TWSG1, CIC, H2AC25, LTK, KDM8, WEE1, ZDHHC16, AGTR1, LMTK2, PSD, P2RY1, SDHAF4, TCEA1, NUP54, CHKA, ERBB2, PSMB3, CTSS, NOS2, PER2, RAPGEF4, FASTKD1, MDH1, ALDH1A1, SIRT3, HDAC4, TAF6, PLA2G2E, GAB1, SPHK1, ECM1, P2RX4, PPP2R5D, SPCS2, TGFBI, CPT1B, CRY1, ATP5F1B, OGG1, UTP6, PIK3C3, PDE3A, EPHB1, CETN2, SLU7, SNX1, TGFB3, YWHAE, MRPL3, PABPC4L, PMAIP1, PSMD10, CDKN1A, POLK, DEFA5, RANBP6, RIT2, PIM3, ACVR1B, ATR, IDE, EPHB2, KIDINS220, CAMK2D, RAB8A, KGD4, SRD5A1, NLGN1, SEMA4D, ZC3H12A, ETNK1, NDUFS4, SRSF3, RPS11, RSL1D1, SPAG5, MAPK8, IP6K2, CASP3, KCNJ9, LTA4H, IL33, STYXL1, RAP1A, RIPK3, MAPK7, C1QBP, CLIP3, SOX4, CD55, NT5DC2, TRIB3, RPS16, STAT4, ORMDL1, CKS2, DUSP19, RAB5C, HSPA2, CCL5, FBH1, YWHAZ, OPHN1, DYNLL1, CACTIN, SOD1, SPC25, PPP2R1B, VSTM2A, WNT9A, TRIM32, HNRNPA2B1, WNT11, IL1B, SLC33A1, TNFRSF1A, SUMO1, ACOT11, SLC4A11, APOE, CD34, HIPK1, GNGT1, APOB, GSN, DFFA, PDE4B, RBM8A, DPP4, P4HB, GCNT1, GPRASP1, NDUFA11, CAV1, STK11, PIK3CB, MRPL45, CA5B, MT-ND4L, JUN, MRPL9, PCK2, ALKBH1, NEDD4, BTN3A1, ADAM19, IRGM, FARP1, AXIN1, USP36, NDUFB9, ANKRD2, ZDHHC11, PPP2R5B, TRPM5, MRPL18, MRPL58, MCL1, IL12B, EP300, CSNK1A1, ANO8, OR10H4, EIF2AK1, SIRT4, PKLR, MAPRE3, IL18BP, CDKN2C, MAPT, ANGPTL4, FYN, PRKACA, ZAP70, IKBKB, HAGH, CDC42, KALRN, KCNQ2, PIK3CA, PDK4, TOP1MT, TMEFF2, CCL1, RRM2, DLX6, SOX9, ATP6V1C1, CD36, RACK1, SLC17A9, MT-CYB, TPTE2, JAK2, SLITRK5, PLCZ1, AKR1B1, RASGRP1, WNT7A, QRICH1, ARHGEF5, KDM6B, PLCG2, STC2, ANKRD6, F2, MBL2, NEDD4L, PHKG1, OR51M1, CAV2, AXIN2, LGALS1, TAOK2, SCN4A, NUTF2, GABRE, H3C1, BBS5, NLRP11, SNX12, OPCML, ATP2B3, RPL7, CCR5, SEMG1, ADH1A, ETF1, CCR8, MAP7, MBD4, PIK3R5, SNX3, NUDT21, CYCS, SLC8B1, PHETA2, HCN1, ADAM15, FUT7, SMURF2, RAC2, PPP2R3A, KAT5, RANBP1, RHAG, PLCB1, ACO2, GOLGA7, GMPR, AFDN, BRCA2, LYN, ARTN, SEC16A, CCL13, UNK, OSBP, HMGB2, APAF1, DUSP7, ANGPT1, PSMD11, ASPN, RPS6KB1, PQBP1, BMP7, MYBBP1A, ITGA11, CD44, DTNBP1, IL6, RAC1, RIT1, GSK3B, LAMTOR1, APPL1, HNRNPH1, CTSF, NCK2, TENM2, KRAS, OGFR, EIF2AK3, PAX3, OR1D5, GABRA6, IL2RA, GAS6, CD24, PCDH9, PSMD14, NGF, CRLF2, UBB, CGA, CACNG4, CD40, PTPRF, H3-3A, SOS2, CAPG, HCLS1, EYA1, IL13RA1, DPH6, PDE2A, PSMD12, DAB2, CLDN18, AP1M1, LRRC15, VAV1, TSPAN8, RPS15, CEP78, MEF2C, CDKN1B, USP51, BOK, FCGR2B, LAMA2, CSNK2A2, LIMD1, LTBR, TRPM4, NR1H2, TNK1, DCTN6, ATXN1, ADRB3, IRAK3, NTF3, NUSAP1, SFTPD, NUP42, FOS, C1GALT1, ATM, CCL3, SSR4, GHRL, LARS1, SRF, PIK3R3, F9, MAPK1, SAMD4B, CCR3, ZNF24, PLCB4, PPP3R1, SMG5, TRIM52, PSMD13, NUP107, ECSIT, PPP2CA, OR5F1, RAP1B, IFIH1, CHD4, ARHGEF38, DACT1, ITPK1, BRK1, MGLL, CHAD, BBS1, DUSP16, POLR2G, GSTM3, PSMF1, PLCB2, PSMA6, AKR1C1, SYNPO, RAB7A, TBC1D5, PWP2, CALR, MEGF8, FCER1G, RPS27A, ROR1, TIFAB, GABRR2, SLC24A4, DYNC1I2, ZNF23, RIPK2, ATL1, MON2, NR4A1, ARFRP1, PTCH1, RHEB, RPL5, SERPINB5, ZEB2, MAP4K1, ADRB2, RREB1, TBXT, CENPF, KCNMB1, SLC8A2, CYP2E1, RPL37A, ERBB4, NDUFB6, RPL37, COX5B, TAOK1, PLCG1, ZNF490, MAP3K1, BTG1, ITGAM, STAT3, UBC, EIF4E2, ATP6V0A1, LAMTOR4, ZEB1, ARHGEF2, SPTA1, B4GALT7, PAX2, CCL26, CAMSAP3, PACSIN2, KRT15, ATP6V1G2, HDAC1, PDE3B, THY1, ATXN7, OAZ2, RRP1, CRLF1, MMP12, SLC25A26, LHCGR, UIMC1, CCNE2, COL28A1, RARB, DHX9

Column: DataSheet_1.xlsx-Supplementary_file_1-Unnamed_90
Caption: R-packages limma (28) and clusterProfiler (29) respectively. The gene set libraries for GSEA ( **Supplementary File 1**)  Gene set library for GSEA  Click here for additional data file
Genes (511): C8G, MAP2K6, MAPK9, HRG, CDK5RAP3, BMP10, PSMF1, ITGB2, MYO6, HKDC1, SCP2, PARP3, IGL, MMP15, RASAL1, ARAP1, PNPLA6, RAMP1, BAZ2A, DENND1C, LCE3A, HBEGF, SEC23A, LAMC1, CACNG5, GATA4, SPCS2, PPP2R5A, HMGXB4, PRKACB, WNT4, BIK, PAX8, RPL6, REST, PSMD10, COX5A, RNF145, SPTB, FADD, APPL1, B4GALT5, GLI2, BABAM2, GSPT1, XIAP, TACR3, YWHAE, KLRC1, SUV39H2, TNFAIP3, NDUFA11, CXCR6, SEC13, CPT1A, RPS19, PCSK9, COX4I2, SYDE1, TYRP1, RPS27A, RAPGEF5, LAMTOR5, WWP1, CD63, MTMR14, NUDT21, FAF1, TMEM176A, KIT, CA3, EIF2AK2, CTNNB1, PSMB4, IL6, RANBP2, HTR2B, SLITRK1, NUP58, PSMD12, BBC3, SOX18, GP1BA, THOC2, CDC42, WNT8B, CRK, SOX9, CLDN18, RIC1, RNF41, CUL3, NUP37, RBM11, PELO, CROCC, CSNK2A2, RPL7A, NUSAP1, UBA7, SCARB2, PAIP2B, CHAF1B, CITED1, PPARA, PRKAG2, CD44, RGS2, MRPL2, OR52A1, SLC8A2, SPTBN4, GBF1, NLRP12, LHFPL2, NEUROD4, HNRNPH2, GPIHBP1, GOLGA2, ORM1, PIK3R2, MUL1, EMP2, TSGA10, F7, ATP6V1H, NTF4, NLRP13, AIFM1, MAP1S, NCOA1, TGFB1, WASHC1, CD55, KIR2DL2, ALDOA, CCL4, INS-IGF2, DHRS4, B4GALT3, BMPR1A, PCK1, IRAK4, RAPGEF3, ADAMTS7, CLDN17, ITCH, EP300, SMARCC1, PLCG2, RPS18, POLR1A, IL18, DAGLA, PTPRJ, DMRT1, ATAD2, ORMDL2, CD38, H3C3, ORC3, MERTK, RIPK1, AP3S1, DACT2, ATP6V1C2, CSNK2A1, IFNG, RGS6, MMP9, THY1, MAST4, TENM3, GABRA5, GSTM4, KRAS, SERPINB3, PSMB3, CTSE, GATA3, VAV2, RASSF2, MAPK6, DACT1, ZFYVE27, SUMF2, LCK, NPR3, CCL19, GP5, RBM3, NXT2, GABRA6, NCK2, ABI2, FEN1, DDR2, BTN3A3, LAMTOR3, RPL34, ARSK, NDUFS4, DEFB114, SEC22B, SLC8A3, YWHAQ, POLD4, KCNQ3, NFATC4, SHC1, CSF2RA, TMEM140, SOX17, ADAM17, IGLL5, ADK, RREB1, TLR2, PSMA3, ATXN7, MAPT, CCL11, RGMA, ARIH2, MRPL53, RBPJ, NLRP10, PHETA1, PTHLH, MYRF, CHCHD1, ZC3H12A, NDUFAB1, ERBB2, GCNT2, TRIM27, PPARD, PAX2, RAB7B, FUT6, DVL1, TREM2, DDIT3, COX7C, ID2, TAF7, KCNJ14, ATG5, HEYL, MTOR, DAB2IP, MYH6, RAC1, PLCB3, CCNE1, TRPC1, SPCS1, EIF5B, INS, TAF5, ZEB2, ZYX, PSMD13, BAK1, CST7, DUSP10, CHD3, CLDN11, NUP35, APOE, HAND1, PIK3R1, CD40, HDAC1, EIF4E2, RYR1, CDC34, VCAN, WAS, RPS15, MFSD2B, TRAF3IP2, CDK5, CCR3, TJP3, MECOM, WARS1, RBMS3, FFAR3, ITGAV, SF3A1, PPP3CB, USH2A, TNFRSF18, NEK4, RALGDS, PSMB2, MAPK1, HSD17B14, NEK2, CDK1, SLITRK4, WNT5A, ATP5PD, H2AX, RPL37A, UBC, PYGB, SNX3, IL1B, RNF152, RPL7, BMF, TBC1D9, RACK1, ABL2, ADRA1B, PCF11, PABPC1, ACOT12, DRD1, OAZ3, UGT2B7, ZMYM1, ATP5F1A, TRIM31, MAP4K1, DLC1, SPTBN1, CCL25, RELN, TBC1D2B, ANAPC10, CD74, CKS2, FBF1, ITPR2, SUDS3, PSMA2, BBS4, SPCS3, FIP1L1, MAD2L2, AP1M2, ELOB, C8B, ATM, ALMS1, XPO7, MRPL11, TNFRSF1B, PAX9, MTM1, PCSK2, HRAS, TPH2, NPPC, ITPR1, NOS3, PTPRH, PNPLA8, EPHB2, SCARF1, FGFBP1, COMMD7, MBOAT7, ENDOD1, BCL2, PMAIP1, DNM1L, FBH1, CDC5L, GSTM2, FTH1, FUCA2, NRG1, CDKN1B, KCNQ1, PCBP2, TMED2, AREL1, PTGIS, PTGDR2, PPP2R3C, GABRD, CCL2, STAT2, TBXA2R, STAT1, POMGNT2, DYNLL1, SLC17A3, SPATA6, CALR, BCAP31, RGS3, AXIN1, CCL15, PPP2CB, TRPM5, FGB, SYT11, COL4A1, PLA2G2A, PKD2, IGF2BP3, DHX16, DUSP3, TAOK1, MTG1, DCTN3, RARA, CDC7, ANO5, PDPK1, ATP2B2, PLIN2, BRK1, CDKL3, MEGF8, CCL28, AP3B1, CHI3L1, CAMK4, JUN, AKR1C2, STUB1, CDKN2A, PPP1R12A, GAS6, RBM25, MRPS34, F2, DMC1, CD180, FAN1, PRELID3A, PPARG, RPL38, EIF2AK4, MRPL20, OR1D4, ZDHHC12, CRLF1, PTPRM, MED17, IL2RB, RYR2, SERINC1, CACNG3, SKP1, IKBKG, PIK3CA, CEP57, CDKN2D, ZNF365, ARHGEF9, IRAK1, SCN4B, LIMK2, HDAC2, CCL21, PLA2G15, GSK3A, CDKN1C, SMURF1, FKBP1A, IGSF22, APOC2, CD40LG, HCRTR2, DNM2, PKLR, CIC, LRRC4B, SPTBN2, RAD51C, LIF, NXT1, KPNB1, DOC2A, WNT8A, HDGF, ATP8B2, SUPT4H1, GLRX5, BAZ2B, YWHAB, TAOK3, CD52, DMD, ARRB1, SAMD4A, RBL2, CDC40, CDK6, RANBP9, GRM5, RPS6KA3, HRK, CFLAR, CCL3L1, PSMD14, CR2, LAMA5, RPL36, FBP2, ERCC3, ARF3, ATXN3, SNX6

Column: DataSheet_1.xlsx-Supplementary_file_1-Unnamed_91
Caption: R-packages limma (28) and clusterProfiler (29) respectively. The gene set libraries for GSEA ( **Supplementary File 1**)  Gene set library for GSEA  Click here for additional data file
Genes (507): IL18, TBC1D8, CD44, ZNF22, GATA2, CDKN2C, WNT6, ADRA1A, TBX1, CCL2, BICDL1, IL17F, NUP42, BCL6, RPL39, BMX, STAT1, IFNGR1, CLDN10, AP2M1, CXCR2, RPL9, MIOS, MAOB, CCL24, GOSR2, YWHAB, GCH1, CACUL1, PPP2R1B, APOA2, DBF4, WDR91, XIAP, LAMTOR2, MMP14, RHBDF1, MAPK1, MITF, CD3E, GHRL, RAD50, PAPOLA, BNIP3, DAPK1, TGFBR1, MYO1D, SERPINB10, BBC3, STMN1, ROBO1, NDUFB9, MYBPC1, NOS3, NFATC3, CDKN2B, VHL, F2RL1, GIT2, CFAP263, C8G, RIPK2, PQBP1, AGGF1, FOXA2, PLAGL1, SUDS3, ZNF41, PCSK5, AMIGO1, SKP2, CGA, RPL31, PSMD14, SLBP, APC2, RAB33A, TULP4, PIK3CB, TMED4, HRAS, SRSF10, TRIB2, NDUFB5, TAOK2, UBE2G2, CCL5, RAB6C, NLRP12, SVIP, JAK1, APOE, PSMF1, HDAC2, HRG, CCL11, PDCD2L, ATM, CXCR5, NCOA6, PLCG2, YWHAH, INPP5F, TNFRSF11A, STXBP5L, PDPK1, CRK, MYH6, P2RY1, C1QBP, ABCC1, NUDT21, RACK1, WWOX, CD40LG, CD28, HNRNPUL1, SRSF4, PSMD12, EGLN3, PPT2, DCTN1, BCLAF1, UBA52, STAT3, KCNK1, CLDN7, GABRE, UBC, SIPA1, SLCO1B3, PAK2, PPARD, CCR9, DAPK3, RAPGEF2, SIRT1, HSPB1, F3, MYH7, GABRR1, MAGI2, MYBBP1A, CAMK2G, PXYLP1, PSMD13, FKBP1B, PTGER3, PDGFRB, SCIN, NDUFS3, TGFBR2, PPP1R12B, RARS1, VEGFA, DEFB112, CD3G, GABRA5, ICOSLG, INTU, PTGIS, TENM1, MIMS2, CYB5R1, PPP3CC, DEFA6, UBE2V1, RRP9, ID4, POLR1B, TGFB2, KNG1, B3GNT5, CTSW, CTSO, CHD7, GPR32, MRPL54, KAT5, KLF1, IFNLR1, ATP6V0D2, SPCS1, NUP58, ARSI, TLR4, PITRM1, SIX1, ABL1, DDX11, SOS2, MEF2A, SLC24A1, CEP135, KITLG, SUV39H1, RHOC, IL18R1, GABRB2, PLCB1, UGT1A9, CTF1, ZNF224, DENND1B, SERPINB3, CX3CL1, CCNB1, SOX9, PTGER2, IRAK1, PLEKHF1, UGT1A1, ARHGEF37, GRTP1, RARRES2, MAPK3, CLCF1, PKN3, JUN, OR10G7, NOG, PLN, NKX3-1, COPB1, TNFRSF21, COL11A1, NEGR1, PNPLA7, NLRC5, MAP3K20, POLR2H, SLC8A3, SERPINB13, CDKN1A, H2AB1, HSP90AA1, GMPS, WRAP53, RPS14, MAPK8, GPR22, APPL1, NXN, RAD51AP1, EPPK1, RHOU, ATXN1, USP18, SHE, IKBKE, EXD2, WARS1, RARA, LAMTOR4, TBC1D4, POP4, UBB, CCL19, HLA-DPB1, SERPINB2, HMGCR, GFPT2, CD46, NCOA3, CACNG6, UBQLN4, DNM3, TOPBP1, BRCA1, USO1, ATP6V0A1, NMD3, RAPGEF1, ARHGEF1, DUSP8, ZNF235, ALDH3B2, COL4A3, RNF139, SORL1, WNT9A, WAS, PDLIM1, PIK3R4, RPF2, CTNNB1, MYH2, MCM3AP, WNT11, METAP1, GPAA1, ELOVL7, OTX2, APOA1, MMP16, RAF1, RPS17, MVK, GAD1, ERBB3, MED16, ITGAV, CCL14, PPP2CA, ITGAL, DAB2IP, SOCS3, RPLP0, RIPK1, PLCB4, NUP62, GABRB1, DVL2, PAX8, SDHAF1, TRIB3, NUCKS1, MRPL9, LDB2, NOS1, TAF4, RPL37, RAD51B, RICTOR, B4GALT4, PSMA3, CTDP1, CCL15, IKBKB, MRPL28, KCNMB2, GSTM3, PSAP, RTN4, GRAP2, RARG, CAPG, PROM1, INHA, PIM1, BID, PINX1, ARHGEF2, LILRB2, HIF1A, PRKACA, ALDH5A1, PRKAG3, MRPS12, GSTP1, BUB1, BMPR1B, SOS1, AMBP, PAIP2, DGCR8, TCL1B, PRMT7, ATP5F1B, SPTBN2, F2, PIK3R6, SLITRK3, CFLAR, ETFA, RAB6B, SPAG9, TNFRSF1A, C2CD4D, RHOG, KCNQ4, OR1N2, HSPA2, RAPGEF3, BPI, OBSCN, PSMD11, GUCA1A, POLE, UPF2, OR10H3, LRAT, ORC6, KRAS, ITGB7, TMEM8B, CCL3, SULF2, KLRC2, NPM1, AXIN1, RHOB, SEC63, LTB, TNFRSF11B, UBE4A, POMGNT1, AGTR1, ANXA3, RAB11A, RANBP3L, COX4I2, SCN3B, MRPL12, IRAK4, CSNK2A1, TGM3, NUP107, AKR1C2, DCTN3, RAC1, TENM4, FPR1, KIR2DL3, PTPRJ, CSF3, PPP2R5C, NPC1, LCK, SLC8B1, TLR7, ATP6V1G1, SFN, RAMP2, PTEN, CAMK2A, USP33, BHLHE40, PLA2G10, IRF7, SLC66A3, ARG1, BAK1, GAPDH, MEFV, JUNB, ARNT2, DDX3X, XPO6, MLF2, RPS18, DUSP12, SEH1L, ALDH9A1, ADIRF, OLR1, PKN1, DCTN2, MRPS35, DEPDC5, GSTM1, PTPN22, ADGRL3, GABRD, DUSP15, PARP1, KIF11, TAF9, RPS15, CDKN1B, ZMYM2, AXIN2, RBMY1B, MCCC2, SACM1L, GPAM, TNKS, PTGER4, ATP2B1, CCR7, HAND2, ADAM9, VPS33B, FYTTD1, GPR26, WWP1, CLEC7A, ANAPC11, FLT3LG, VPS33A, GGT1, PSMB4, MAP3K2, NFATC4, SYK, OR6N2, BCAR1, TWSG1, PPARG, PPP3R2, PLEKHM2, RASAL2, RHAG, NUDT16, ACP2, INS-IGF2, FABP1, UBE4B, SGPP2, FSHB, CPNE1, BST2, FUT9, TPM2, THOC1, PIK3R2, HMOX1
